Paper: PMC8261504 (part 11 of 183)
Source: Rummagene, which extracts columns of genes from supplementary tables. Genes are given as human symbols even where the study used another organism, and not in the table's order.

Column: ADVS-8-2101458-s013.xlsx-S_Table_8_3_GSE21032-Unnamed_10
Caption: Supporting Table 8.3  Click here for additional data file
Genes (2414): A2M, A2ML1, AARS1, AASDH, AASDHPPT, ABAT, ABCA10, ABCA8, ABCB1, ABCB5, ABCB6, ABCC9, ABCD2, ABCD4, ABCG4, ABL2, ABLIM1, ABR, ABTB2, ACAA2, ACAD10, ACADM, ACE2, ACHE, ACOT8, ACOT9, ACSL1, ACSL3, ACSL4, ACSM2B, ACTN4, ACTR1A, ACVR1, ADA, ADAM10, ADCK2, ADCY1, ADCY2, ADCY3, ADCY5, ADCY6, ADCY8, ADCY9, ADCYAP1, ADD1, ADGRG1, ADH4, ADM, ADSS1, AFP, AGBL4, AGER, AGO4, AGPAT2, AGPAT5, AGXT, AHCY, AHDC1, AHNAK, AHRR, AIF1, AIMP1, AK4, AKAP1, AKAP12, AKAP7, AKAP9, AKIRIN2, AKR1B10, AKR1B15, AKR1C1, AKR1C2, AKR1C4, AKR7A2, AKT1, AKT2, AKT3, ALAS2, ALB, ALCAM, ALDH1A1, ALDH1B1, ALDH1L1, ALDH3B1, ALDH7A1, ALG10B, ALG13, ALG3, ALKBH7, ALOXE3, ALPG, ALYREF, AMACR, AMER1, AMIGO2, AMOT, AMPD3, AMY1A, ANAPC10, ANGPT1, ANGPT2, ANK1, ANK3, ANKRD40, ANKRD44, ANKRD49, ANKRD55, ANLN, ANP32A, ANPEP, ANXA10, ANXA2, ANXA5, AOAH, AOC3, AP1M2, AP1S1, AP1S2, AP2M1, AP2S1, AP3B2, APAF1, APBA2, APC, APCS, APH1A, APOA5, APOB, APOBEC3B, APOBEC3G, APOC4, APOD, APOE, APOL1, APOL4, APP, APRT, AQP3, AR, AREG, ARFGEF2, ARHGAP29, ARHGAP32, ARHGAP9, ARHGDIA, ARHGEF10, ARHGEF15, ARHGEF2, ARHGEF9, ARID3B, ARL4C, ARL4D, ARNT2, ARPC1B, ARPC4, ARRB1, ARRB2, ARTN, ASAP1, ASB1, ASB2, ASB3, ASB9, ASNS, ASPH, ASPM, ASPN, ASZ1, ATAD3A, ATF1, ATF2, ATF5, ATG13, ATG7, ATM, ATP12A, ATP1A1, ATP2A2, ATP2A3, ATP5MC1, ATP5MC3, ATP5MG, ATP6V0E1, ATP6V1D, ATP6V1G1, ATP6V1G2, ATP6V1G3, ATP7A, ATP8A1, ATP8B1, ATP8B4, ATP9B, ATXN10, ATXN7L1, AURKB, AVPI1, AXL, AZGP1, B3GALNT1, B3GALT6, B3GNT2, B3GNT3, B4GALNT1, B4GALT1, B4GALT5, B4GALT7, BABAM2, BACC1, BACE2, BAD, BAG1, BAG3, BAG4, BAK1, BAMBI, BARD1, BAX, BBOF1, BBS4, BBX, BCAP31, BCAR3, BCAT1, BCL10, BCL2, BCL2L11, BCL2L13, BCL2L2, BCL3, BCL6, BDH1, BDH2, BDKRB1, BGLAP, BHLHE40, BIK, BIRC3, BLK, BLM, BLNK, BLZF1, BMP2, BMP5, BMP7, BMPR1B, BMPR2, BNC2, BNIP3, BPTF, BRAF, BRD3, BRDT, BRME1, BRMS1, BRSK1, BST1, BTBD17, BTG1, BTG3, BTK, BUB1B, BUD23, C12orf57, C15orf40, C16orf86, C1QTNF1, C1QTNF3, C1S, C1orf115, C1orf116, C3, C9, CA12, CA2, CA5B, CA7, CAB39, CACNB2, CACNB3, CACNG2, CACNG3, CACYBP, CADM1, CALCB, CALCOCO1, CALCR, CALM1, CALM2, CALM3, CALU, CAMK1G, CAMK2A, CAMK2D, CAMK2G, CAMKK2, CAP2, CAPG, CAPN1, CAPN3, CAPN6, CAPNS2, CAPS2, CASP2, CASP3, CASP4, CASP7, CASP8, CASP9, CAST, CASZ1, CAT, CAVIN1, CAVIN2, CBFA2T2, CBFB, CBLN1, CBX2, CBX4, CC2D2A, CCDC126, CCDC34, CCDC80, CCDC85B, CCL1, CCL21, CCL22, CCL27, CCL5, CCN1, CCN2, CCN4, CCNB1, CCNB2, CCNC, CCND1, CCND2, CCND3, CCNE1, CCNE2, CCNF, CCNG1, CCNG2, CCNI, CCNL2, CCP110, CCR2, CCR5, CCR7, CCSAP, CD19, CD24, CD244, CD27, CD274, CD2AP, CD34, CD38, CD3E, CD3G, CD4, CD44, CD52, CD55, CD68, CD69, CD7, CD70, CD80, CD83, CD86, CD99L2, CDC123, CDC14A, CDC20, CDC23, CDC25A, CDC25C, CDC34, CDC42, CDC45, CDC5L, CDC7, CDCA4, CDCA7, CDCA8, CDH1, CDH11, CDH3, CDH4, CDHR1, CDK1, CDK10, CDK14, CDK18, CDK2, CDK4, CDK5, CDK6, CDK7, CDK9, CDKL2, CDKN1A, CDKN1B, CDKN1C, CDKN2A, CDKN2B, CDKN2C, CDO1, CDS1, CDSN, CDX2, CEACAM6, CEBPB, CEBPD, CEBPG, CELA1, CELF2, CELSR1, CEMIP, CENPA, CENPF, CENPI, CENPQ, CEP43, CEP55, CEPT1, CER1, CFD, CFHR3, CFLAR, CHAF1A, CHAF1B, CHAT, CHCHD10, CHD3, CHEK1, CHEK2, CHI3L1, CHL1, CHN1, CHN2, CHODL, CHORDC1, CHPT1, CHRDL1, CHRM1, CHRNA4, CHRNB4, CHRNG, CHST12, CHST2, CHUK, CIDEC, CIMIP1, CITED2, CKAP2L, CKS1B, CLCA1, CLCA2, CLCN6, CLDN11, CLDN16, CLDN3, CLEC16A, CLEC4A, CLIC4, CLIP1, CLIP2, CLK1, CLK2, CLK3, CLK4, CLN6, CLP1, CLTC, CLU, CMC2, CNGA2, CNGB1, CNIH1, CNKSR1, CNMD, CNN3, CNTRL, COBLL1, COL11A1, COL11A2, COL1A1, COL1A2, COL2A1, COL3A1, COL4A3, COL6A2, COL6A3, COL9A3, COPG2, COQ9, CORO1A, COX10, COX17, COX5B, COX6A2, COXFA4, CP, CPB1, CPLX1, CPOX, CPT1B, CPT1C, CR2, CRABP2, CRADD, CRAT, CREB1, CREB3, CREBBP, CRIPT, CRISP3, CRK, CRKL, CRLF1, CRLS1, CRMP1, CRX, CRYAB, CRYZ, CS, CSDE1, CSF1, CSF1R, CSF2RA, CSH1, CSK, CSNK1A1, CSNK1D, CSNK1E, CSNK2A2, CSRP3, CSTB, CTBP2, CTDSPL2, CTHRC1, CTLA4, CTNNB1, CTNNBIP1, CTSB, CTSD, CTSE, CTSG, CTSK, CUL2, CX3CL1, CXCL1, CXCL3, CXCL5, CXCL8, CXCR2, CXCR4, CXCR6, CYBA, CYBB, CYBRD1, CYFIP1, CYGB, CYP1A1, CYP27B1, CYP2A13, CYP2A6, CYP2E1, CYP2J2, CYP2R1, CYP3A5, CYP46A1, CYP4F8, CYP51A1, CYRIA, CYTH1, CYTH3, DAAM1, DACH1, DAP, DAPK1, DARS2, DAZL, DBF4, DBI, DBP, DBT, DCDC1, DCK, DCN, DCTD, DCTN5, DDAH2, DDB1, DDIAS, DDIT4, DDOST, DDR1, DDR2, DDX19A, DDX39B, DDX47, DDX5, DDX6, DDX60, DEDD, DEFA1, DELE1, DENND2B, DENND5A, DEPP1, DFFB, DGKA, DGKH, DHH, DHPS, DHX9, DKC1, DKK1, DKK4, DLD, DLG1, DLG2, DLG4, DLGAP5, DLK1, DLL4, DLST, DLX4, DMWD, DNA2, DNAJA4, DNAJB1, DNAJB14, DNAJB2, DNAJB4, DNAJC12, DNAJC3, DNAJC4, DNAL4, DNM1L, DNMT3A, DOCK2, DOCK7, DOLPP1, DPEP1, DPYSL4, DRD4, DSC2, DSCAML1, DSTN, DTX2, DTX3, DTYMK, DUOX1, DUSP1, DUSP3, DUSP4, DUSP6, DUSP7, DUT, DVL2, DVL3, DYNC1LI1, DYNLL2, DYNLRB2, DYNLT3, DYRK2, E2F1, E2F4, E2F5, E2F8, EBP, ECE1, ECI1, ECT2, EDN1, EED, EEF1D, EFHD1, EFNA4, EFNA5, EFS, EGF, EGFR, EGLN1, EGLN3, EGR1, EGR2, EHD1, EHMT2, EIF1, EIF2AK2, EIF2S1, EIF2S2, EIF3C, EIF3G, EIF4A1, EIF4E, EIF4E3, EIF4G1, EIF5, EIF5A, ELAPOR1, ELAVL4, ELF1, ELF4, ELOVL4, EML4, EMP1, EMSY, ENAH, ENO1, ENO2, ENPP2, ENPP3, ENSA, ENTPD1, ENTPD3, EP300, EPB41, EPB41L2, EPB41L3, EPB42, EPHA3, EPHB1, EPHB4, EPHB6, EPN3, EPO, EPOR, EPS8L2, EPX, ERCC2, ERCC3, ERCC8, EREG, ERF, ERGIC2, ERI3, ERLIN1, ERO1A, ERRFI1, ERV3-1, ESR1, ESR2, ESRP1, ESRRG, ETF1, ETS2, ETV1, ETV4, EVI2A, EVI2B, EVL, EXOC3, EXOC6, EXOSC6, EXOSC8, EXT1, EXT2, EYA1, EYA2, EZR, F13A1, F2, F2R, F3, FAAH, FABP1, FABP2, FABP5, FABP7, FAM107B, FAM117B, FAM162A, FAM170B, FAM171A1, FAM221A, FAM241A, FAM241B, FAM3C, FANCC, FANCE, FARS2, FAS, FASN, FASTKD1, FBL, FBP1, FBXL14, FBXW7, FCRL5, FDXR, FEN1, FEZ1, FGA, FGB, FGD2, FGF1, FGF3, FGFR1, FGFR2, FGG, FGR, FHIP2A, FHOD1, FIGN, FJX1, FKBP10, FKBP1A, FKBP2, FKBP3, FKBP5, FLNB, FLNC, FLT1, FMNL1, FMO1, FN1, FNDC3A, FOS, FOSL1, FOSL2, FOXD1, FOXL2, FOXO1, FOXO4, FRMD6, FRRS1, FRS2, FRZB, FSCN1, FSTL1, FSTL4, FUBP1, FUT3, FYN, FZD1, G3BP2, GAB1, GABBR1, GABRP, GABRR1, GAD1, GADD45A, GADD45B, GALK1, GALK2, GALNT15, GALNT3, GAPDH, GAPDHS, GARNL3, GART, GAS1, GAS2, GAS2L1, GAST, GATA2, GATA3, GBP1, GBP4, GBP6, GCG, GCHFR, GCK, GCNT3, GDF11, GDF15, GEM, GET3, GFAP, GFPT1, GFPT2, GFRA2, GGH, GGT1, GGTA1, GHR, GIMAP2, GINS1, GIP, GIT1, GJA5, GJB2, GJB3, GJB4, GJB6, GJC1, GLB1L, GLRX, GLUD2, GLYAT, GMNN, GNA12, GNAI1, GNAI2, GNAI3, GNAS, GNB1, GNB2, GNB5, GNS, GOLGA4, GOLGA5, GP1BB, GPAM, GPC1, GPC6, GPHN, GPIHBP1, GPN3, GPR37, GPRC5B, GPSM1, GPX1, GPX4, GRB10, GRB2, GREB1, GREM2, GRHL3, GRIA1, GRIA3, GRIK1, GRIN1, GRK3, GRM4, GRM5, GRN, GRPEL1, GRSF1, GSDME, GSK3A, GSK3B, GSN, GSR, GSTA4, GSTM1, GSTM3, GSTO1, GSTP1, GSTT2, GTF2A1L, GTF3C3, GTPBP4, GYG1, GYG2, GYPB, GZMA, GZMH, H1-0, H1-7, H2AC25, H2AX, H2AZ1, H2BC12, H2BC21, H2BC26, H3C14, H4C3, HABP2, HAGH, HARS1, HAT1, HBA1, HBB, HBD, HBE1, HBEGF, HCFC1, HCK, HDAC1, HDAC2, HDAC3, HDAC4, HDAC5, HDAC6, HDAC9, HDGF, HDGFL3, HECTD1, HELZ, HERC1, HERPUD1, HES1, HES2, HEY2, HEYL, HGF, HGFAC, HHEX, HHIP, HJV, HK2, HLA-DMB, HLA-DOA, HLA-DOB, HLA-DPA1, HLA-DQA1, HLA-DRB1, HLA-DRB5, HLF, HMG20A, HMGA1, HMGB1, HMGB3, HMGCL, HMGCS2, HMGN1, HMGN3, HNRNPA2B1, HNRNPC, HNRNPM, HNRNPUL2, HOMER3, HOPX, HOXA10, HOXA9, HOXB1, HP, HPD, HPSE, HRAS, HRC, HS1BP3, HS3ST1, HSD11B1, HSD17B2, HSPA1A, HSPA4, HSPA8, HSPA9, HSPB7, HSPD1, HSPG2, HSPH1, HTR3A, HYAL1, HYAL3, HYCC1, IARS2, ID1, ID2, ID3, IDH2, IDI1, IFI16, IFI27, IFIT3, IFITM3, IFNA1, IFNGR2, IFT20, IFT38, IFT54, IGF1, IGF1R, IGF2BP3, IGF2R, IGFALS, IGFBP2, IGFBP4, IGFBP5, IGFBP7, IGSF21, IGSF6, IKBKB, IKBKG, IL11, IL12B, IL12RB1, IL13RA1, IL17RC, IL1A, IL1B, IL1R1, IL2RB, IL3, IL32, IL33R, IL36RN, IL4, IL4R, IL5, IL5RA, IL6R, ILF3, IMMP1L, INHBA, INHBC, INPP4B, INPP5B, INPP5D, INPP5J, INSM2, INTS11, INTS15, INTS9, IP6K2, IPCEF1, IPO7, IQGAP1, IRAG1, IRAG2, IRAK1, IRF1, IRF7, IRF9, IRGC, IRS1, IRS2, IRX3, ISG15, ITGA3, ITGA4, ITGA5, ITGA6, ITGA7, ITGA8, ITGAM, ITGAV, ITGB2, ITGB5, ITGB7, ITIH5, ITM2A, ITSN2, IVD, JAK3, JAM3, JCHAIN, JRK, JUN, JUND, KANK2, KAT2A, KATNA1, KATNB1, KCMF1, KCNA1, KCNK1, KCNK2, KCNN3, KCNN4, KCNV2, KCTD6, KDELR3, KDM1A, KDM3A, KDM5C, KDM5D, KDM6B, KIF15, KIF19, KIF20A, KIF22, KIF23, KIF2A, KIF2B, KIF2C, KIF5B, KIFBP, KIR2DL1, KIT, KLF1, KLF10, KLF4, KLF5, KLF6, KLHL13, KLHL22, KLHL6, KLRB1, KLRC3, KLRC4, KLRG1, KLRK1, KMT2A, KNG1, KPNA2, KPNA4, KPNB1, KRAS, KREMEN1, KRIT1, KRT17, KRT18, KRT19, KRT34, KRT4, KRT6A, KRT8, KRT86, KRTAP5-7, KYNU, LAD1, LAMC1, LASP1, LAT, LAT2, LCN2, LCORL, LCP1, LCP2, LDHA, LDLR, LDLRAD4, LDLRAP1, LDOC1, LEFTY1, LENG9, LEPROT, LETM1, LGALS3, LGALS3BP, LGALS9, LGR5, LHX9, LILRB2, LIN54, LIN7A, LIPC, LIPE, LIPG, LITAF, LLGL2, LMNA, LNPEP, LOX, LPAR6, LPCAT3, LPIN1, LRP12, LRP5, LRRC8C, LRRK1, LRRTM3, LSAMP, LSM1, LSM3, LSM4, LSM5, LSM6, LSM7, LSS, LST1, LTA, LTB, LTBR, LTK, LYN, LYNX1, LYPD5, LYPD6, LYZ, MACROH2A2, MAD1L1, MAD2L1, MAFF, MAFG, MAGI2, MAL, MALT1, MAML3, MAMLD1, MAN1A1, MAN1A2, MAOA, MAOB, MAP1A, MAP2K1, MAP2K3, MAP2K5, MAP2K6, MAP3K1, MAP3K10, MAP3K14, MAP3K5, MAP3K7, MAP4K5, MAPK14, MAPK8, MAPK8IP1, MAPK9, MAPRE1, MARCKS, MARK2, MAST4, MASTL, MAT2A, MAU2, MAVS, MAX, MCAM, MCF2L, MCL1, MCM2, MCM3, MCM4, MCM5, MCM6, MCM7, MCRS1, MDGA1, MDH1B, MDM2, ME2, MED16, MED25, MED29, MED6, MEF2C, MEF2D, MEGF10, MELTF, METTL3, MFAP3L, MGARP, MGAT4A, MGLL, MGP, MGST1, MIEF1, MISP, MITF, MKI67, MKNK2, MKX, MLF1, MLF2, MMEL1, MMP1, MMP10, MMP12, MMP2, MMP3, MMP7, MMP9, MNS1, MOSMO, MPG, MPHOSPH6, MPHOSPH9, MPL, MPZL2, MRFAP1L1, MROH7, MRPL11, MRPL18, MRPL33, MRPL42, MRPL54, MRPS35, MRPS6, MRTFA, MRTO4, MS4A6A, MSC, MSH2, MSMO1, MSR1, MSRB3, MSTO1, MSX2, MT3, MTA1, MTAP, MTDH, MTHFD1, MTHFD1L, MTHFD2, MTMR9, MTR, MUC1, MUC12, MUC6, MVK, MVP, MX1, MYBBP1A, MYBL1, MYC, MYCL, MYEOV, MYH8, MYL1, MYL12B, MYL2, MYLK, MYO16, MYT1, N4BP1, N4BP2L1, NAA10, NAA11, NAA15, NAE1, NAGA, NAMPT, NANOS1, NANOS2, NAP1L1, NASP, NAV3, NCAM1, NCAN, NCAPG, NCAPG2, NCAPH2, NCBP2, NCF2, NCF4, NCK1, NCOA2, NCOR2, NCS1, NCSTN, NDC80, NDE1, NDST1, NDUFA11, NDUFA5, NDUFB6, NDUFB7, NDUFS5, NDUFV1, NDUFV3, NECTIN2, NEDD4, NEDD8, NEK9, NELFA, NELFB, NELL2, NET1, NEU4, NEUROG3, NFATC2IP, NFATC4, NFIL3, NFIX, NFKB1, NFKB2, NFKBIA, NFKBIZ, NGFR, NHERF1, NKG7, NKX3-2, NLRP3, NMB, NMD3, NMUR1, NNT, NOD1, NOG, NOL7, NOLC1, NOS2, NOSTRIN, NOTCH1, NOTCH2, NOTCH3, NOTCH4, NOX5, NPAS2, NPAS4, NPPA, NQO1, NR1H3, NR2E3, NR4A1, NR4A2, NR4A3, NR6A1, NRCAM, NREP, NRG4, NRIP1, NRP1, NSD2, NSG2, NSMAF, NSUN2, NT5C2, NT5E, NTRK2, NUAK1, NUBP2, NUCLEOLIN, NUDT21, NUP210, NUP42, NUP88, NUP93, NUPR1, NXF1, OAZ1, OAZ2, OBSCN, ODR4, OGFOD1, OGFOD2, OGG1, OIP5, OPN3, OPN4, OPTN, OR1N2, OR2T10, OR4F15, OR52E2, OS9, OSBPL1A, OSBPL3, OSM, OSTM1, OTUB1, OTULINL, OVOL1, P2RX7, P3H3, P4HA1, PABPN1, PAFAH1B1, PAG1, PAICS, PAIP1, PAIP2B, PAK1, PAK2, PAK3, PALLD, PAPPA, PAPSS2, PARD3, PARD6A, PARG, PARP3, PARP9, PAWR, PAX4, PAXBP1, PBK, PBXIP1, PCBP2, PCDH9, PCDHB15, PCGF3, PCK1, PCK2, PCNA, PCSK1N, PCSK6, PDCD10, PDE1C, PDE4B, PDE6H, PDE8B, PDGFA, PDGFC, PDGFRA, PDGFRB, PDHB, PDIA3, PDK1, PDK2, PDLIM2, PDLIM5, PDPK1, PDXDC1, PDXK, PDZD2, PEG10, PEG3, PELP1, PEMT, PER1, PER2, PER3, PFKFB4, PFKM, PGAP1, PGK1, PGM1, PGRMC1, PHB2, PHF10, PHF20, PHF8, PHGDH, PHLDA1, PHLDB2, PI4KB, PICALM, PIERCE1, PIEZO2, PIGB, PIGU, PIGV, PIGW, PIK3C2B, PIK3CA, PIK3CB, PIK3CD, PIK3R1, PIK3R3, PIKFYVE, PILRA, PIM1, PIP5K1B, PIP5K1C, PKD1, PKM, PKMYT1, PKP4, PLA2G15, PLA2G4A, PLA2G4F, PLA2G7, PLAAT2, PLAAT3, PLAGL1, PLAUR, PLCB1, PLCB2, PLCB3, PLD1, PLEC, PLEK, PLEKHG5, PLIN2, PLK2, PLPP3, PLPPR3, PLXNA1, PLXNB2, PLXNB3, PLXNC1, PMAIP1, PML, PMM2, PMP22, PMS2, PNKD, PNLIPRP1, PNP, PNPLA8, PNRC1, PODXL, POLA2, POLB, POLD1, POLD3, POLE2, POLE4, POLH, POLR2A, POLR2G, POLR2H, POLR3C, POLR3D, POLR3F, POLR3K, PON1, POP5, POR, POSTN, POT1, POU2F1, POU3F4, POU4F1, PPAN, PPARG, PPARGC1A, PPFIBP1, PPIA, PPIB, PPM1A, PPM1D, PPP1R12B, PPP1R13B, PPP1R16B, PPP1R26, PPP1R3A, PPP1R3C, PPP1R7, PPP2R1B, PPP2R2C, PPP3CC, PPP5C, PRAG1, PRC1, PRDM1, PRDM13, PRDX1, PRDX6, PREB, PREX1, PRKACA, PRKCA, PRKCB, PRKCH, PRKCZ, PRM1, PRMT1, PRMT5, PRNP, PRODH, PRPF39, PRPF8, PRR16, PRRC2C, PRRG2, PRSS21, PRSS23, PSAT1, PSMA5, PSMA6, PSMA8, PSMB10, PSMB3, PSMB5, PSMC3, PSMC3IP, PSMC4, PSMC5, PSMC6, PSMD10, PSMD11, PSMD14, PSMD2, PSMD6, PTAFR, PTAR1, PTEN, PTER, PTGDR2, PTGDS, PTGER2, PTGER4, PTGFRN, PTGS2, PTHLH, PTK2, PTK7, PTMA, PTN, PTPN11, PTPN18, PTPRC, PTPRM, PTPRZ1, PTTG1IP, PTX3, PUM1, PUM3, PVALB, PWWP2B, PXN, PYGL, QDPR, R3HCC1L, RAB13, RAB14, RAB20, RAB21, RAB3B, RAB5A, RAB7A, RABGGTA, RAC1, RACGAP1, RAD23A, RAD51, RAD51AP1, RAD54L, RAF1, RALA, RALGDS, RALGPS2, RAMP2, RANGAP1, RANGRF, RAPGEF1, RAPGEF2, RAPGEF3, RAPGEF6, RARA, RARB, RARRES1, RASA1, RASA2, RASGRF1, RASGRP1, RASGRP2, RASL11B, RB1, RB1CC1, RBBP4, RBBP6, RBBP8, RBKS, RBL1, RBL2, RBM25, RBM3, RBM4, RBMS2, RBP1, RBPMS, RCAN1, RCBTB2, RCC1, RCL1, RCN1, RDH11, REEP1, REG4, RELN, REM1, REXO1, RFC1, RFC4, RFLNB, RGL2, RGPD4, RGS17, RGS19, RGS20, RGS3, RGS4, RHEB, RHO, RHOA, RHOBTB1, RHOBTB3, RHOD, RHOV, RIDA, RIGI, RIMBP3, RIMS2, RIN1, RIT2, RNASE3, RND1, RND3, RNF13, RNF4, RNF41, RNF43, RNPS1, ROCK2, RORA, RPA1, RPA3, RPE, RPIA, RPL10A, RPL13A, RPL17, RPL18, RPL19, RPL22L1, RPL23, RPL30, RPL35, RPL41, RPLP2, RPN1, RPN2, RPP25, RPS17, RPS23, RPS25, RPS27L, RPS3A, RPS5, RPS6KA3, RPS6KB1, RPS7, RPS8, RPS9, RRAD, RRM2, RSAD2, RSBN1, RSPO3, RSRP1, RTBDN, RUNX1, RUNX2, RUNX3, RUVBL2, RXRG, S100A10, S100A11, S100A13, S100A14, SACK1D, SACM1L, SAE1, SALL3, SAMHD1, SAP130, SAP30, SAPCD2, SAR1A, SARAF, SARDH, SASH1, SAT1, SCAMP1, SCARB1, SCD, SCG5, SCN1B, SCN8A, SDC1, SDC2, SDC4, SDCBP, SDHB, SDR42E1, SEC22C, SEC23A, SEC24B, SEC24D, SEC31B, SEC61A1, SEC61B, SECTM1, SELL, SEMA3A, SEMA3B, SEMA4A, SEMA4F, SEPHS1, SERP1, SERPINA10, SERPINA3, SERPINB1, SERPINB13, SERPINC1, SERPINE1, SERPINF1, SETD2, SF3A3, SF3B1, SFN, SFRP4, SFXN1, SGK1, SGPP1, SGPP2, SH2B2, SH2B3, SH3BP1, SH3D19, SH3GL3, SH3PXD2A, SH3RF2, SH3TC1, SHC1, SHC2, SHC3, SHMT2, SI, SIGMAR1, SIM1, SIRPA, SIRPB1, SIRT5, SKA2, SKI, SKP2, SLC10A1, SLC10A3, SLC12A1, SLC12A6, SLC16A11, SLC16A13, SLC17A3, SLC1A2, SLC20A1, SLC25A10, SLC25A13, SLC25A15, SLC25A17, SLC25A6, SLC27A4, SLC29A1, SLC2A1, SLC2A13, SLC2A4, SLC2A6, SLC31A1, SLC34A2, SLC35A1, SLC38A2, SLC39A6, SLC39A7, SLC39A8, SLC40A1, SLC44A3, SLC46A1, SLC4A4, SLC5A3, SLC5A9, SLC6A1, SLC6A13, SLC6A19, SLC6A8, SLC7A11, SLC7A7, SLC7A9, SLC8A3, SLC9C1, SLCO1B1, SLCO3A1, SLCO4A1, SLIT1, SLPI, SMAD1, SMAP2, SMARCA4, SMARCB1, SMC1A, SMC6, SMCO4, SMIM14, SMOC2, SMPD3, SMS, SNAPC5, SNCG, SNF8, SNRPB2, SNRPE, SNRPG, SNTB2, SNX10, SNX2, SOAT1, SOCS1, SOCS2, SOCS3, SORBS3, SOS1, SOS2, SOSTDC1, SOX15, SOX18, SOX30, SOX7, SOX9, SP110, SPART, SPATA31G1, SPATA6, SPATA7, SPECC1, SPG21, SPHK1, SPHKAP, SPINK2, SPOCD1, SPOCK1, SPRED2, SPRR2A, SPRR3, SPRY2, SPRY4, SPTLC1, SQSTM1, SRC, SRD5A3, SREBF2, SRF, SRGAP2, SRM, SRPK3, SRRM1, SRSF10, SRSF2, SRSF5, SRSF9, SRXN1, SSBP2, SSBP4, SSR1, SSR3, SSR4, ST14, ST18, ST3GAL4, ST3GAL5, ST3GAL6, ST6GALNAC2, ST6GALNAC3, ST6GALNAC6, ST8SIA4, STAT3, STAT4, STAT5A, STAT6, STBD1, STC1, STC2, STEAP4, STIP1, STK17B, STK39, STMN1, STOM, STRAP, STS, STX12, STX1B, STX2, STYK1, SUCLA2, SULF1, SUPT16H, SUPT4H1, SURF6, SUSD4, SUSD5, SWI5, SYCP2, SYK, SYMPK, SYNGR1, SYNJ1, SYT1, SYTL4, TAB1, TACC3, TACSTD2, TADA2A, TAF11, TAF1L, TAF4B, TAF5, TAGLN2, TANK, TAP2, TARDBP, TAT, TBC1D10A, TBC1D16, TBC1D23, TBC1D4, TBC1D7, TCAF1, TCF20, TCHH, TCOF1, TCP1, TDP2, TECR, TEK, TEKT2, TENT5C, TERT, TES, TFCP2L1, TFDP1, TFDP2, TFE3, TFPI, TFPI2, TGFB1, TGFB2, TGFBI, TGFBR1, TGFBR2, TGFBRAP1, TGIF2, TGOLN2, TH, THADA, THBD, THBS1, THBS2, THEM4, THRSP, THY1, TIAM1, TIFA, TIGAR, TIMP3, TIMP4, TIPARP, TIRAP, TK1, TK2, TLCD4, TLE3, TLE4, TLK1, TLN1, TLR6, TM4SF1, TM7SF2, TMC5, TMCC1, TMED4, TMEM106C, TMEM109, TMEM135, TMEM158, TMEM229B, TMEM245, TMEM25, TMEM54, TMEM71, TMEM87B, TMEM97, TMEM98, TMPO, TMPRSS2, TMUB2, TNC, TNF, TNFAIP2, TNFAIP6, TNFAIP8, TNFRSF10B, TNFRSF12A, TNFRSF13C, TNFRSF1B, TNFSF10, TNFSF11, TNFSF13, TNK2, TNNC1, TOB1, TOP2A, TOPBP1, TOR1A, TOX, TOX3, TP53, TP53INP1, TP73, TPBG, TPD52, TPH2, TPM1, TPM2, TPRG1L, TRA2A, TRAF1, TRAF2, TRAF4, TRAFD1, TRAIP, TRAK2, TREX1, TRIB1, TRIB2, TRIB3, TRIM13, TRIM16, TRIM27, TRIM28, TRIM32, TRIP11, TRPC3, TSC2, TSFM, TSLIG3B, TSLP, TSPAN3, TSPAN7, TSPAN8, TSSK2, TST, TTC14, TTC7B, TTK, TTLL4, TUBA1A, TUBA1C, TUBA4A, TUBB2A, TUBB3, TUBB4A, TUBB4B, TUBB6, TUFT1, TXNIP, TXNRD2, TYMP, TYRO3, UBAP1, UBAP2L, UBE2C, UBE2D3, UBE2H, UBE2I, UBE2L3, UBE2L6, UBE2M, UBE2T, UBR5, UBXN7, UCHL1, UCHL5, UCN, UCP2, UFM1, UGCG, UGT1A8, UGT2A1, UHRF1, ULK2, ULK3, UNC119, UNC50, UNC5D, UPB1, UPK1B, UPP1, UQCR10, UQCR11, UROS, USP1, USP10, USP14, USP2, USP27X, USP39, UST, VANGL1, VAPB, VARS1, VAV2, VAV3, VCAM1, VCAN, VCL, VDAC2, VEGFA, VEZT, VIM, VPREB3, VPS29, VPS8, VSIR, VWA5A, WAPL, WARS2, WASF2, WASF3, WASL, WDFY3, WDR54, WDR59, WHRN, WNK1, WNT1, WNT3A, WNT6, WNT7A, WSB2, WWP1, XAGE5, XBP1, XDH, XPC, XRCC3, XRCC5, XRCC6, YAE1, YAF2, YAP1, YBX3, YLPM1, YWHAB, YWHAE, YWHAZ, YY1, ZAP70, ZBED2, ZBTB16, ZC3H3, ZC3H8, ZCCHC24, ZEB2, ZFAND5, ZFP36, ZIC1, ZIC2, ZMYND15, ZMYND19, ZNF148, ZNF185, ZNF264, ZNF318, ZNF408, ZNF529, ZNF567, ZNF599, ZNF652, ZNF667, ZNF678, ZNF79, ZPR1
